Paper: PMC12138495
Source: Rummagene, which extracts columns of genes from supplementary tables. Genes are given as human symbols even where the study used another organism, and not in the table's order.

Column: MUS-72-15.nxml-TABLE_5-Unnamed_0
Genes (5): ATF3, FGF2, GAP43, GFAP, MMP2
